Gene lists read by software from the paper's tables and supplementary files (Rummagene). Names were converted to human gene symbols, whatever the organism studied; row order is not kept.

Genes (15): AKT1, AKT2, AKT3, APC, AR, ARID1A, ATM, BCL2, BIRC5, BRAF, BRCA1, BRCA2, CACNA1E, CCND1, CCNE1
Column: 1757-2215-6-2.nxml--Unnamed_0
Caption: CGH analysis of chromosome copy number changes within the tumor genomes was performed for **1**  Genomic biomarkers analyzed by molecular cytogeneticsRPS6KB1SHHSMAD2SMAD4SOX2STK11SUFUTNFAIP3TOP1TOP2ATP53TSC1TSC2VHLWT1

Genes (15): AMER1, CD44, CDH1, CDK4, CDKN2A, CDKN2C, CKS1B, CTNNB1, ECT2, EGFR, ERBB2, ERBB3, ERBB4, FBXW7, FGFR1
Column: 1757-2215-6-2.nxml--Unnamed_1

Genes (15): FGFR3, FLT1, FLT3, FMR1, HRAS, IDH1, IDH2, IGF1R, INSR, JAG1, JAK2, JUN, KDM6A, KIT, KRAS
Column: 1757-2215-6-2.nxml--Unnamed_2

Genes (15): MAP2K1, MAP2K4, MAPK1, MDM2, MDM4, MECOM, MEN1, MET, MGMT, MITF, MLH1, MSH2, MYC, MYCL, SAXO6
Column: 1757-2215-6-2.nxml--Unnamed_3

Genes (15): MYCN, NF1, NF2, NFKBIA, NKX2-1, NRAS, PAK1, PBRM1, PDGFRA, PIK3CA, PTEN, PTPRD, RAB25, RB1, RET
Column: 1757-2215-6-2.nxml--Unnamed_4

Genes (15): RPS6KB1, SHH, SMAD2, SMAD4, SOX2, STK11, SUFU, TNFAIP3, TOP1, TOP2A, TP53, TSC1, TSC2, VHL, WT1
Column: 1757-2215-6-2.nxml--Unnamed_5

Paper: PMC3601995
